Paper: PMC11452211 (part 6 of 9)
Source: Rummagene, which extracts columns of genes from supplementary tables. Genes are given as human symbols even where the study used another organism, and not in the table's order.

Column: 41467_2024_52826_MOESM4_ESM.xlsx-S3-Unnamed_105
Genes (892): LRRK2 TNFRSF9 CD96 CRTAC1 DERL3 MZB1 ARHGEF10L ROBO1 SLC7A11 CYP1B1 EPAS1 SERPINF1 CD163 TAGLN GNLY PRDX2 LMNA LSP1 APOL3 GUCY1B1 SLC39A8 AGAP1 CFP HSD17B4 PDPN BLNK LYZ FCRLA C1R ST14 TMEM176B SLC8A1 UACA PLD3 STAB1 LUM CCL3L1 EPHB4 S100A8 GRN S100A9 ACE CCL4 RUFY4 MCAM FGFR1 SYNGR2 FAT1 KIF23 CTNND1 TGM2 HOXD4 SAMSN1 VCAM1 SEC31B COL1A1 PGD PRXL2A DLGAP5 SPOCK2 GPR68 WHRN KCNMA1 LOXL1 CENPF CCNA2 RBPMS IL13RA1 CD300A TPM1 MRC1 CP CXCL12 CD109 CEBPA ACVRL1 SNED1 CCL3 CEMIP2 KCTD12 KLF6 FMNL2 IL17REL TFPI CYP26A1 NPL TMEM63C EGR1 CDC42EP2 EGFL7 BRI3 CADM1 APOL1 CCDC50 PLA2G7 NINJ1 ENC1 DACH1 BCL2A1 MGLL OLFML2B IL1RN SYK PLEK IRF4 SMPD3 RNASE1 LGMN TOP2A SULF2 CLIC3 TNFRSF25 SLAMF8 SIRPA SLC46A1 DCN P2RY14 RUNX2 KIF2C FNIP2 PTPRG NELL2 RGS1 LDLR PTPN12 COL16A1 KLF2 PLPP3 RHOB CALD1 CTLA4 MYC PIM1 EGLN3 MERTK PLOD3 TMEM100 SPI1 ATOX1 IRF7 MRC2 NIBAN3 LILRB4 FPR3 HERPUD1 CLEC7A SIT1 ICOS CST3 AFAP1L2 GIMAP4 TRPM4 SNTB1 TGFBI SIGLEC1 KLHL14 SH3PXD2A CRIP2 CDCA3 SLC38A6 CENPE STOM TNFRSF13B GIMAP5 SLC9B2 RASGRP2 SHD MFGE8 RASSF2 ABI3BP CCL21 TNFRSF18 FADS2 MKI67 PEG10 NR4A2 SH3PXD2B GRAMD1B ENPP2 DENND2B APOE SEL1L3 LIMS2 NBL1 CCR7 LILRB2 C3AR1 IL1R1 CLU LGALS3 EPHA2 NDFIP2 PAX5 PI16 DUSP1 MARCO KLK1 NR5A2 MTSS1 AIM2 FOSB TSPAN3 TUBA1B MPEG1 MATK IRAG1 SCARB2 BUB1 KLHDC7B CXCL9 PTP4A3 BMPR2 HTRA1 TJP1 ROR2 PLXNA1 PDGFRB FSTL1 KLHL6 TNFAIP3 CSF1 ABCA1 TUBB6 KIAA1755 SAMHD1 SEMA3C FOSL2 ITGAV TNFRSF6B CERCAM C1S UHRF1 CDKN2C NR1H3 MUC1 CD274 NAMPT CD34 P2RY10 GNAQ PMEPA1 DNASE2 DPYD PRRX1 C1orf162 APCDD1 TMEM140 MYLK UPP1 FAM20C SLC7A5 PLVAP FCGR2A ANXA1 ADAMTS2 IFI30 TNFRSF21 LPAR1 VAMP5 SOCS3 CFB PLPP1 TNFRSF13C CSF2RB LRRC10B KPNA2 HS3ST3B1 TFEC ITGAM NPC2 CDCA8 NCKAP1L GTSF1 SFN CSF1R ANKRD18A PARVA C1QC MYL9 UCP2 DUSP5 VIM PLK1 IL18BP CYTIP HSPE1 NRP2 CCDC102B APOD KCNN3 CR1 NFATC1 KMO RNASE6 LAMP5 MAPK11 IGF1 GADD45B CPVL SPARC ID1 EHD4 FZD1 CD4 POSTN DST EPHA3 TNFAIP2 HRH2 MMRN1 RXRA LMOD1 HAPLN3 ST8SIA1 IFI44L SOAT1 SGK1 OBSCN DOCK5 DYSF MXD3 TSPAN4 MAMDC2 ITGB2 IL21 DOK3 SAT1 GEM SLC12A7 SLCO2B1 HMGB2 TIMP1 EBI3 TIE1 ACP2 NFIB CD14 PLA2G2D BARX1 EOMES DUSP6 NDRG1 CLDN5 RRM2 TTYH3 FILIP1L SPRED1 COL4A2 GAS6 CCL2 PPT1 SAMD3 CAVIN1 AURKB SCARF1 DUSP2 IL3RA SLC7A7 DOCK9 SPIB SCD CBFA2T3 FLNB ITGB5 CCL8 MARCKSL1 TGFBR2 SCT KLHDC8B CTSC MICALL2 SPRY4 SLC37A2 GLIPR2 VASH1 CCNB2 TPM2 DLC1 CD44 THBD SLC43A2 HMOX1 PKDCC LILRA4 SERPINB6 TAGAP PTPRF SERPINB9 PDK4 IGFBP7 CTHRC1 ATF5 LRP1 CREG1 CD68 PSTPIP2 LAMB1 BIRC3 AEBP1 TUBB4B ADAMTS1 AOAH FAM43A PLBD2 TROAP PLXDC1 PMAIP1 BCL6 PLAC8 FCGRT TRPM2 TGFB1I1 FLT1 NFIX ELN PDGFRA SLC12A3 ICAM1 FXYD6 PROX1 ACKR1 TUBB GAS1 ASF1B GNG11 ARHGAP18 ME1 GLRX RIN2 PACSIN1 ADGRL2 JCHAIN MEIS1 CD55 EGR2 NINL SERPINH1 LIMA1 HEG1 KRT5 EBF1 TNC LILRB5 FASN FAM237B HHEX COL6A1 CXCL11 SLA2 S100A16 CYBA PLA1A ADGRG1 CISH TSPO PLEKHG5 IGFBP5 CXCL2 FARP1 MMP2 MS4A1 IGFL2 SCARB1 TMEM37 DOCK4 IRF8 BMP1 NR4A1 PLXNB2 DAAM2 SERPINA1 ZBTB32 MCOLN2 VEGFA LAMA4 SCIMP RBP5 PDK1 BTG1 CEBPB P2RY6 NLGN2 VSIG4 DRAM1 LCNL1 CD276 KLRK1 SELPLG SAMD4A WARS1 CD3E GOLM1 GBP2 TXNIP RGS2 GTSE1 PNOC C7 CD248 MARCHF1 TCL1A CD24 ACTN1 COL5A1 CCL18 PEAR1 SEMA7A EMP3 CCR2 DLL1 LGALS2 RAC3 ADAMDEC1 FAM20A CD9 IL10 FCRL5 CTSZ HMMR MGAT1 RHOJ HIC1 RAB20 TNFSF14 CNN3 WDFY4 ENO1 COL14A1 PIM2 ODC1 ZBED2 PRSS23 GNG4 PLCB2 NECTIN2 HVCN1 CD79B SNCA PDLIM1 ATP6AP1 CLEC4M SORBS3 FSCN1 DHCR24 TIMP2 HSPA2 ST3GAL5 ITM2B IFI44 FZD4 E2F1 XBP1 CLEC14A MS4A6A TIMP3 SUCNR1 SLC26A11 SYT7 THEMIS2 COCH RGCC EFNB2 IL7R ELL2 HJURP DAB2 RAMP3 MYO1B SGPP2 CITED2 ITGA5 ABI3 SFRP2 SELL C4BPB APOBR CLDN7 CXCR6 LTBP2 TUSC3 RALGPS2 CD33 COL3A1 TNS2 UBD JAML TMT1A MMP13 STS PLOD2 CTSL KLHL33 P2RY13 TCF7 COL1A2 BCAR1 ADA2 LAMC1 KLF4 S100A13 APP ANPEP PLTP NAGK CDKN1A FCGR3A LTA4H CXCL10 C3 NPC1 LBH FOLR2 IL2RB IGFBP6 AXL IFIT2 NCEH1 CDC20 GPR171 GZMB PTGDS NDRG2 HK3 RNF130 CORO1C DTX4 FDCSP GPR183 RAI14 ZFP36 CST7 PDGFA IFITM3 SHCBP1 MAFB PLAAT4 STAP1 ATP6V1C2 OAF THBS1 OSMR PFKFB3 ABCC3 H1-2 DENND3 ADM CYBB C11orf96 ADAMTS9 C1QA GPAT3 BMP2K CSF2RA SCPEP1 WNT10A CDH5 QKI LTB IDH1 NFKBID CD84 LMO2 MAF LILRB1 ACHE FBN1 CCDC80 CNOT12 LAPTM5 TNS1 TYROBP NUPR1 HPSE COLEC12 SIGLEC9 NPM3 ID2 ANO9 PARVG CEMIP COL5A3 CYP7B1 PHEX ALOX5 SHTN1 TXNDC5 PLAUR PHLDB1 JUN VAMP8 ALOX15B CHI3L2 TK1 METRNL CCNF TLR4 ARHGEF17 ANXA2 CCL5 ACTA2 NUSAP1 ANKRD22 NOTCH3 ZBTB16 NEK6 PIK3AP1 FPR1 LAMB2 EPB41L3 GBP5 DUSP4 MYL6B DOK2 KYNU CXCL13 TLR7 GSN TMEM176A JDP2 PRF1 COL12A1 CCNB1 MSR1 ATP6V1B2 ID4 ST6GAL1 SRC ACP5 NPDC1 C5AR1 TPX2 SELENOM C12orf75 MARCKS KCNJ10 GZMA COL24A1 ADAMTS13 FBP1 GIMAP6 CIITA PALLD MX1 C1QB TUBA1C IER5L KIF14 RGS16 S1PR1 SNAI2 BLK ZBTB46 MEOX1 LPAR6 PDCD1LG2 IL10RA KCNE4 SNX10 COL6A2 CD8A SHC1 RNF144B ARRB1 RCN3 ALDH2 IL32 TSPAN13 PDE3B ADGRB1 FKBP10 SCARA5 SLAMF7 PPP1R14A EEF1A2 TLR2 FGR BCL11A ITM2C SHE ESAM GZMK CDK1 SFRP4 PHLDA1 LHX2 FPR2 PLXNA4 TNFSF13 TPST1 DNASE1L3 TNFRSF12A BTG2 SPAG5 P2RX2 CRTAM CD36 EMID1 PDLIM7 PLAU ARHGAP23 IL33 DEPP1 CSRP1 CXCL16 COL27A1 CPNE5 ALOX5AP GBP1 POU2AF1 SMOC1 UGCG LHFPL2 CTSA PTPRB H4C11 SMARCD3 ECSCR HSPG2 NFAM1 PLD4 UNC93B1 PTPRS ITGA6 CCL19 HSPA6 ICAM2 IDO1 TCF4 PHGDH VEGFC GASK1B ZNF385A CCN1 KIT SH3TC1 MMP19 CEP55 MT2A SLC1A3 CDT1 MLIP DOCK6 FMN1 C2 SETBP1 MMP14 LTK STING1 PIK3C2B FCRL2 CEACAM1 PHLDB2 NID1 GJA1 NNMT RNF112 FUT7 CLIC4 APOC2 ADAMTSL4 GNG2 CXCR5 ZNF503 EXT1 TLR10 LYN MDFIC NRARP CLEC4C EHD2 ADGRE2 ORAI2 PILRA PHACTR1 PLXND1 NUF2 RIPOR1 GBP4 PRC1 EMILIN2 CHI3L1 HSPD1 CALHM6 SOD2 PPM1J GIMAP7 MAP1LC3A SDC3 NDC80 CLNK CYB5A CPNE7

Column: 41467_2024_52826_MOESM4_ESM.xlsx-S3-Unnamed_112
Genes (839): STING1 APP NAV1 LIMA1 CD248 PLAAT4 PLA1A ACE SEC31B LSP1 MXD3 IFIH1 ELL2 IFI44L PDK4 C1QC TNFSF13 DNM1 EPHX1 AKAP6 MMP14 CTSL IFI27 VWA5A TLR4 NID1 PLXNA4 PLOD2 MICALL2 CST3 CCNF EMILIN2 CYFIP1 RBM47 TNXB MMP2 C1orf21 CPVL AMOTL2 IL32 DCN CD3E MYL6B TK1 NPM3 DOCK4 SORBS3 C2 FNIP2 CD209 SDC4 CCR7 ST6GAL1 LRRC10B UCP2 TBC1D8 CADM1 CBFA2T3 LOX PTP4A3 PLXDC2 RCAN1 AURKB CSRP1 SLAMF6 TYMP NDRG1 NUF2 PLEK ADA2 MGLL AKAP12 GLRX SPAG5 CCL18 SYK MKI67 CCN1 C11orf96 NR4A3 GBP4 CHI3L1 PLBD2 TOP2A ITM2B CFD GLUL PRSS23 WNT5A SGK1 MATK SAT1 AEBP1 CXCL11 TUBB6 TIMP3 MMP13 ID1 KLHL6 IL10RA GIMAP8 GJA1 ICAM1 ALOX5AP CLEC12A POU2AF1 PKDCC FSCN1 AFAP1L2 C3 TSPAN4 SELENOP SPHK1 HSPA6 H1-4 SOAT1 JUN AOAH FN1 COL5A3 CFP CD83 MCOLN2 TCN2 SLC8A1 PPM1J PTPRS DENND2B RBMS3 GSTP1 LILRB4 SVIL PLEKHG4B MARCKSL1 CD300A IFIT2 ACSL1 SERPINH1 FGFR1 HS3ST3B1 CSF1R MARCKS CYBB CCL4L2 RUNX2 TPST1 ACKR3 SQSTM1 VAT1 GPR68 RBPMS CCN2 LILRB2 RAMP3 TNFSF9 RILPL2 DNASE1L3 GSAP PLXNC1 RRBP1 SELL TFPI ADAM28 GASK1B CD24 KLRD1 H4C3 LAMC1 ADGRB1 HSPG2 CLEC1A PLSCR4 TM4SF1 PHACTR1 GIMAP4 DNASE2 CD163 GPR157 CYYR1 CPM SFRP4 ABCA6 PDGFC PLCB2 PDGFB CCDC102B LDLR ATF5 LY75 MADD ATP6V1B2 PDGFRB SELPLG S100A9 WHRN DOK2 FLT3 SPI1 IRF8 BUB1 LXN BASP1 ENTPD1 ABCA1 CENPF TGFB3 FAM237B COL12A1 NR4A1 MERTK DENND3 NIBAN3 TMEM176A RGCC RASSF2 S100A8 SH3PXD2A HCLS1 ENPP1 VCAM1 COL4A2 FCGR3A S100A13 CCDC50 NRXN2 HERPUD1 CTNND1 S100A4 C5AR1 ADAM8 VEGFC CXCL10 CCND1 THY1 IL18BP SHC1 FILIP1L MFSD1 SMARCD3 HAVCR2 ADCY4 VSIG4 COL5A2 AHR COL6A2 CEBPD TINAGL1 TSPAN3 CMKLR1 F13A1 MX2 ITGA5 RHOB NIBAN1 ACHE SPRY4 DAPK1 SMAD3 KCNJ10 BTG2 CDH1 CSF3R G0S2 CD19 TANC1 CCL5 ENG CERCAM KLRK1 LILRB5 AIM2 GPER1 PIM2 NFAM1 GPR31 SLC43A2 IFI44 EHF KYNU DPYD MYADM CIITA C1QTNF1 DSG2 PDCD1LG2 RCN3 DOCK1 FBLN1 HOXD4 COL1A2 IL33 COXFA4L3 KCNJ2 JAG2 BCAR1 PLA2G2D MCOLN1 KMO NDRG2 ADM SLCO2B1 SLC39A8 DUSP6 TNFAIP2 KLF2 PDLIM7 LMNA NNMT WNT10A GZMK LGALS2 CRIP1 FMNL2 TUBB NUPR1 HHEX ZEB2 SCO2 EFNB2 PLK1 NABP1 ADGRL4 COL4A1 RIPOR1 CXCL12 MRC1 MYL9 FNDC3B LHFPL2 ZNF366 UNC93B1 HAPLN3 GZMB SCD SIGLEC10 ITGB2 TXNIP HBA2 TMEM37 ZBTB32 SPRY1 ARHGAP22 ADGRG1 S100B CYP26A1 GBP2 NCEH1 C1R NDC80 NRP1 SH3PXD2B CCL3 ALOX15B SRC ESAM CHI3L2 SLC12A7 CYP27A1 SPON2 P2RY6 P2RY14 PREX2 C3AR1 ECSCR HIC1 GZMA ZNF521 ADGRA2 GAA PLTP NAMPT GNAQ EGLN3 PEG10 C12orf75 DPYSL3 GAS6 PARM1 HK3 TNS2 TYROBP CD109 NOTCH3 WARS1 BMP1 TNS3 EHD3 ISLR CEMIP PDGFA FARP1 CTSA DUSP5 COL6A1 ID3 CDH23 FCRL6 SMPD3 CD7 CD55 IGFBP4 MZB1 TSHZ2 IGFBP3 CTSC THBD EPB41L2 CTSZ ANXA6 FSTL3 CXCL2 CLIC4 TGFBI KCNMB1 RASGRP2 SLC38A11 AIF1 KIT SNX10 JDP2 FXYD6 CAPG PALLD UGCG TJP1 THBS1 TPX2 IL1RN ABCC3 NLGN2 SHTN1 S100A6 CR1 CCR4 PPT1 FZD4 IER3 NPC1 VIM ARHGEF10L C1orf54 H2BC3 MYBL1 ENAH S1PR3 CEP55 ZBTB46 IGFBP5 CLEC7A GZMH ZFP36 FCRL1 GIMAP5 ADAMTS13 CLDN7 ZBTB16 TTYH3 A4GALT LAP3 CD8A HMOX1 FTL TFEC COCH TNFSF10 NECTIN2 CD79B JAML CCL8 PRRX1 HSPD1 LAIR1 RGS16 APOBR SIGLEC1 IL2RB MRC2 THEMIS2 COL3A1 FPR1 PLAU TCF7 GNG4 DCHS1 BCL2A1 BCL6 GAS1 GNG2 GBP5 DLL1 LHX2 METRNL UPP1 BATF3 MAFB ITGB5 FAM20A CYTIP CD72 CYP1B1 SIGLEC9 SLAMF8 AKT1S1 LIMS2 CDH11 SCIMP AQP1 CCDC80 SLC17A9 RIN2 NMUR1 SDC2 NCKAP1L SPOCK2 SNTB1 CTSD KIAA1217 TSPAN15 NRP2 VAMP8 FRMD6 POU2AF3 MXRA8 DAAM2 FCGR2A CCR5 BMPR2 S1PR1 ANKRD18A COL1A1 PLOD3 CRTAC1 CD300LF DRAM1 SIRPA ACP2 MGAM2 ADAP2 KCNMA1 CCL2 CRTAM CD93 CST7 COL15A1 TROAP KIF23 RNASE1 GOLM1 CSF2RA VASH1 MYO7B AGAP1 EGR3 PTAFR ADAM33 GIMAP1 TNFRSF21 LAPTM5 RHOF DAB2 FMN1 UBD LIFR MFGE8 ITGA1 CAVIN3 HECW2 FERMT2 ROBO1 HMGB2 CD9 COLEC12 TMEM204 CTSB IRF4 TNFRSF13C HJURP ICAM2 NYAP2 CFH DST TIMD4 SLN SH3TC1 MYO1B IL17REL CLEC9A H2AC8 SLC1A3 ANPEP SCARB2 H2BC9 PIK3AP1 ARHGDIB RNASE6 TSC22D3 GPR183 PMP22 NR5A2 CTHRC1 HMMR FCRL5 SIGLEC14 FASN BLVRB PDPN LAMB2 IRX3 CLMP EMP1 NBL1 CFI SLC24A4 ST3GAL5 SLC11A1 LRRK2 SLC7A5 IFIT3 IL7R EBF1 FGL2 KALRN DYSF APOL1 ABI3BP CTLA4 APOBEC3A PPFIBP1 ID2 ENC1 TCF4 UBE2C LPAR1 ZNF385A SERPING1 TNS1 TLR6 PTGDS TNFRSF9 LYZ KCNE4 ST14 NFATC1 CCSER1 GIMAP6 LGALS9 MARCHF1 MPEG1 MT2A FAT1 CISH PGM2L1 UACA CD68 HPSE LBH STAB1 PELO ADAMTS1 PGD NFKBIZ MAF LAMP3 ASF1B SOX18 PLA2G7 ACKR1 COL14A1 STRIP2 EIF4E3 DSE ATP6V1C2 TGFB1I1 EHD2 RUFY4 FOLR2 TAGLN E2F1 SLC31A2 GPR132 LPCAT2 CLNK COL6A3 ITGA9 JAG1 ITGAX CXCL13 SNAI2 BCL11A LAMA4 SULF2 FLNB CTSS GLIPR2 WDFY4 DHCR24 IDO1 TLR10 TMEM63C PLXND1 LILRB1 BACE2 SLC12A3 ADAMTS2 PHLDA1 FBLN2 TXNDC5 LAG3 GPNMB RALGPS2 NAGK TNFRSF12A IL4I1 ALOX5 PRF1 GIMAP7 A2M CLCN4 RIPOR3 NOP16 GNS BLK VEGFA SERPINB9 FAM107B C1S FSTL1 KCNN3 PAPLN CTSK CALD1 CD40 SCARF1 CCR2 ITGAM OSMR IRF7 SDC3 SETBP1 TMEM119 FCRL2 HOXB8 TSPAN13 CRIM1 ABI3 NHERF2 HCK COL16A1 BMP2K CIMAP1B CCND2 APOD SLA2 PLAUR DMXL2 CTSH SLC7A11 SLAMF7 NDFIP2 CD80 SPRED1 HSP90AA1 RAB13 C1QA FCER1G SAMD3 CCL4 ASAH1 PECAM1 XCR1 MEIS1 CAV1 NFIB ZNF503 FGD2 IER5L SCARB1 PLPP1 CXCL16 TPM1 P2RY2 PCDHGA3 IGFBP7 TGFBR2 FGR TNC GRN DDIT4 FDCSP SOX4 COL7A1 TNFRSF18 KIF14 SOD2 SERPINE1 C1QB PRKAR2B ORAI2 IL2RA C1orf162 FOS APOL3 CEMIP2 MGP COL18A1 DOCK5 ITGB3 IFI30 EOMES SYNE1 FPR3 FCGRT EGFL7 TC2N CYBRD1 DAPP1 SNX22 ARHGAP23 RAB7B CDKN2C C7 CCNB2 SHE PODN PXDN CCNA2 FUCA1 SAMHD1 GCA CEBPB EMP3 FLRT2 PTPRF HIVEP3 INSIG1 PHLDB1 H1-2 SCARA3 CLU

Column: 41467_2024_52826_MOESM4_ESM.xlsx-S3-Unnamed_119
Genes (753): CSF2RB MYO1G TNFRSF11B METRNL ABCG1 AURKB SCPEP1 CR1 TNFRSF18 CXCL11 PLCL1 GPR68 PFKFB3 SLCO2B1 P2RX7 CLDN1 TLR4 MAFB SCD GIMAP8 RCN3 CD109 NAV1 KALRN CDH5 MYC FPR1 ADAMTS2 CCR7 SYNPO2 ACP5 IGFBP3 HMOX1 CCDC50 FGR RILPL2 SMARCD3 CCNF RNASE1 SEC31B JAG1 RASSF4 COL1A1 PDGFRA ABI3 MGP CCL17 MEGF6 HSPA6 PLXNA1 GOLM1 BACE2 ATP6V1B2 CEMIP TNFRSF12A TOP2A COL4A1 NR2F2 SIGLEC1 CCN2 CYP27A1 SERPINB6 CTSA SLC37A2 SLAMF8 SLC26A11 RCAN1 FGL2 DLGAP5 RELL1 CD24 S100A13 CD19 CCN1 UCP2 PGD IFITM3 PDK1 ADAMTS4 NAGK LILRB1 SYNPO TFPI2 SAMD3 CPM ISG15 PHLDA1 GLUL SLC38A6 MARCKS TNFSF10 MAF HAVCR2 FCER2 CTSD IL13RA1 COL6A3 TSPAN3 SDC4 STAP1 EBF1 UBE2C NDC80 ADAM12 ALPK2 NUSAP1 CLDN7 CKAP4 CXCL16 LAMA5 ID2 APOL1 LIPG FUCA1 CCL4 PTAFR FZD1 FCRL1 FILIP1L SIRPA RAP2B NRXN2 RAPGEF5 SLC43A2 KIAA1217 HAPLN3 LRRK2 STRIP2 TSPAN15 EPHB4 ICAM1 SAMSN1 BASP1 TNFRSF11A CYTIP CRTAC1 IL12RB2 TXNIP ARHGAP22 SPI1 TMEM119 FMN1 SORBS3 SLAMF6 SIGLEC10 HMGB2 IFIT3 HSP90AB1 PMP22 SERPING1 LPAR1 MAP4K4 CTSK SDC3 HAS2 KPNA2 KIAA0040 NPM3 MCAM NRP1 CDCA3 MFGE8 TANC1 LPAR6 CEMIP2 CTSW ALDH2 TGFB1I1 NPR1 COL6A1 KLHL6 PTPRG EHD4 NRP2 WNT5B CCL21 CCND2 TUBB4B TMEM176A MGLL S1PR3 TNFRSF6B IFNG FOSB KIF11 HERPUD1 RGS16 CSF1 BTG1 EGR1 S100A6 ITGA6 IKZF3 MCOLN2 INHBA TNFSF9 UHRF1 JUN AOAH GRN FCGR3A CREG1 LAPTM5 ARRB1 SOX18 LAG3 GIMAP7 AQP1 NR4A1 TSPAN4 TPM2 MGAT1 WNT10A EHD2 ISLR LAMB1 NFATC1 ITGA5 PGM2L1 NPDC1 ADAM15 ST8SIA1 CMKLR1 RAB13 VIM MX1 TREML1 NUPR1 PGAM1 STAB1 SQSTM1 CD38 TMEM63C TNF MYBL2 PDCD1LG2 PLXNA2 DRAM1 ADAMDEC1 SGK1 ZNF366 C2 GRINA SPON2 GTSE1 IDO1 CCL18 PLXND1 ARHGDIB GPAT3 CSF1R TLR10 IL10 ACE CENPF PLXDC1 GAS6 TXNDC5 ITM2C CTSH TCF7 FASN TCIRG1 ITGA9 FUT7 ZBTB16 EIF4E3 FAM20C SOD2 RELN CXCL9 C7 ACOXL PIM1 MMP12 CTSB CHST15 ITGAV COL3A1 ENO1 CXCL12 FAM237B TUBB6 CNOT12 IGFBP5 ZC3H12D NR4A3 TAMALIN FCRL5 GLIPR2 ELL2 F5 STOM FMNL2 TIMP1 CD79B BCAR1 CCR5 HIC1 CSF2RA CYP26A1 GPNMB IL7R RIN2 JAML TSPAN13 LRRC10B KIF14 WDFY4 HSPE1 SLC12A3 SOD3 BCL2A1 VASH1 PALM2AKAP2 KLHDC7B CCL20 CEP55 ADCY4 INCENP GSN KCNN1 LST1 IFI30 LIMS2 ADCY10 ANXA2 PECAM1 FCGRT CYFIP1 SVEP1 C3AR1 CXCR5 H1-5 DYSF SLC12A7 SMAD3 ACKR3 SCARB1 EOMES MCTP1 H4C11 ENG CITED2 LMOD1 MT2A ITGB2 NCEH1 NBL1 SFRP4 ZEB2 THBS4 EBI3 ECSCR VSIG4 DOCK4 NID1 NCKAP1L CD274 DHCR24 GPR15 ZBTB46 NUF2 SULF2 DAB2 EPAS1 TC2N PMAIP1 BUB1 POU2AF1 TTYH3 GZMA TBC1D8 LGALS3 LY75 SPARCL1 HOXD4 ABI3BP RAMP3 PTPN12 NFAM1 PLD3 TGM2 DOCK9 P2RY10 SHCBP1 NCOA7 CCDC80 IFI27 ALOX5 PRRX1 PTGDS DPYSL3 SELL SIGLEC14 FCRL2 SNX10 HYAL2 ZFP36L1 TMT1A NECTIN2 DUSP4 EHF FSCN1 MKI67 JUP IRF4 IFIT2 ACHE CD22 RASD1 SPRY4 AXL PDGFB BGN DENND3 PLXNC1 HSPG2 FAM20A MXRA8 KLF2 PLEKHG1 VAT1 SPRED1 FTL IL1R2 TNFRSF9 NPTX1 AFDN NFKBIA PEAR1 CXCL13 ICAM2 SYNGR2 GSTP1 F13A1 IER3 RAC3 DOK3 LITAF CYBA LIFR SEPTIN4 UNC93B1 SERPINF1 MSR1 FCER1G LSP1 SLC15A3 CRTAM TCL1A LMNA HSPH1 CDKN1A FOXP3 CAVIN1 SETBP1 PTPRB ITGB3 SHC1 GPX3 FARP1 FNDC3B CENPE LAD1 NPC1 COL27A1 AQP9 RNF19B ITM2B NR2F1 CLEC4D EMP3 GPR157 ABCA1 KIAA1755 ARHGEF10L FCMR PTPRF SCO2 INSIG1 CEBPB TRPM2 CDK1 CD300A CCR1 EMILIN1 MMP13 C1orf21 ALOX5AP MX2 ANKH CNN3 TGFBI NR5A2 PKIG HK3 FOLR2 IL1R1 ANO9 TUBB2B SLC7A7 S100A8 FSTL3 THBS1 NIBAN3 NLGN2 NOTCH3 PLCB2 BATF3 DNM1 HPSE TNFSF14 DAPP1 SNTB1 TNFAIP2 JPH4 RGS1 TLR2 OLFML2B GZMB TNFSF13 MYL9 KCNMB1 GZMK RNF144B ADAM28 CHI3L2 CD63 DPYD MXD3 GLRX MFAP4 SPARC CCNA2 ANKRD22 VEGFA A4GALT MAL LDLR CYB5A NPL PRKG1 LRRC25 CTSL THEMIS2 TNC SERPINA1 FOS LGALS3BP CTLA4 CDC20 BANK1 EAF2 SEMA7A PROX1 SLC11A1 ADAM8 COL6A2 MZB1 CDKN2C UPP1 PIK3AP1 SLC39A8 ATP2A3 KYNU BIRC3 DOK2 KLF4 RASGRP2 TCN2 LAMP3 CBFA2T3 TNFRSF25 PLAAT4 LAT2 PRC1 AGAP1 SH3PXD2A APOD FGFR1 NEURL2 SELPLG SPHK1 TIMP2 CYP1B1 SVIL C1QB CD96 SIT1 BMP2K LAMB3 H1-3 POSTN LILRB4 NEK2 ADGRL2 CD5 AEBP1 DLL1 ABCC5 SLC40A1 BTG2 CKB HS3ST3B1 NCR1 MMRN1 SYNE1 CD83 SLC7A11 CCNB2 EFEMP1 TNS3 P2RX2 DLL4 HCLS1 RRBP1 BCL6 CD80 UACA HSPD1 FLT3 IRF7 CCL8 IL2RB H2AC8 NEK6 S100A9 PLA2G2D ANKRD18A IQGAP2 C1orf54 NFIB NDFIP2 SCARF1 PCOLCE RBMS3 ADA2 C1orf162 COL1A2 ROBO1 GBP1 C1QA CD3E SCARB2 SAMHD1 POU2AF3 CLEC6A CXCL10 PRKAR2B FTH1 PLTP FAT1 RRM2 CLNK MRC1 TSHZ2 CIMAP1B MARCO GPR132 HIVEP3 NCF2 FAM43A LTBR RNF130 L1CAM TMEM100 SHE LAP3 LAIR1 F3 TJP1 NELL2 FILIP1 CCL3 MARCKSL1 CLEC10A DDIT4 FNIP2 TNS2 S100A10 CSTA PSAP CD163 ZBTB32 PIM2 FLNB PDLIM7 PLPP3 NOG ACSL1 CHI3L1 C1R IL32 ADTRP CFP NDRG2 CD9 VCAN CLEC7A VAMP5 TUBB IL10RA PTPRS MYL6B TIMD4 LTK C1QC PPFIBP1 TUBA1B AIM2 RUNX2 ARHGAP18 C11orf96 PDPN COL18A1 LAMC1 RASSF2 TNFAIP3 CTSS MPEG1 FLT1 NABP1 CALD1 RBPMS ORAI2 H1-2 SECTM1 CEBPA DUSP1 KIF2C TMEM176B NR4A2 FZD4 H4C3 LMO2 ATP6AP1 CCL22 SLC1A3 MS4A1 CEBPD C3 TPX2 GIMAP4 C1S BCL3 CFH LTB MAST4 CD14 EGFL7 SNX22 EPHA2

Column: 41467_2024_52826_MOESM4_ESM.xlsx-S3-Unnamed_126
Genes (624): CDK18 MYADM RALGPS2 GAS1 CAVIN1 IL2RB EFEMP1 MUC1 TJP1 ENAH REM1 GREM1 NPC2 MAFB STS FLRT2 MMP19 IL13RA1 CD109 SELPLG SLC37A2 MAST4 F5 NIBAN3 HHEX MEGF6 EXT1 TM4SF19 GASK1B SPOCK2 S100A16 DLGAP5 TAGAP PARM1 KIAA0040 DUSP5 TNFRSF4 CCND1 IL3RA RUNX2 ASAH1 ABCC5 TNFRSF12A TNC CPM GPX3 KLF2 FZD7 CYBB SLC29A3 EHD2 SDC3 A2M SPON2 LAPTM5 FAM20A SOD3 ISG15 CD276 LTBP1 FSTL3 JDP2 UNC5B LAT2 SLC46A1 SEMA7A ACTN1 RETREG1 ADAM33 HSPA2 H1-4 SERPINB9 ARRB1 IFI27 CSF1R ARRDC4 CYBRD1 KLHDC8B TNS1 EGR1 TNFRSF18 GBP2 TSPAN4 NPL HTRA3 SYNE1 CD63 TNFRSF25 CSF2RB CITED2 TNFSF14 IL6 AGRN CXCL13 FCRL5 RNF130 HPSE CD72 GCA SH3PXD2A NUSAP1 BASP1 GNAQ HIC1 VASH1 IL10 NID1 COL27A1 DCN TMEM100 SIRPA EMILIN2 EGLN3 LITAF RRBP1 SELENOP TM4SF1 SERPINA1 CBFA2T3 MFSD1 CALD1 TUBB6 PEG10 NDFIP2 TIMP2 P2RY10 PLAUR NLRP3 ADAM28 LOX IRF4 PDGFRA CD19 SDC4 FCER1G TMEM176A CENPE MCAM PCOLCE ST3GAL5 PTPRG ADAMTS2 MAPK11 HECW2 ARHGDIB TCN2 IFNG NNMT BAMBI SCARB1 RNF19B TNFSF9 CCR1 ADAMTS14 CD68 GPR68 KIF23 HAPLN3 TCF7 LILRB4 IFIH1 CHI3L1 CKB ACKR1 SEL1L3 TSPO PRC1 NR4A3 CD248 PHACTR1 SHE ACSL1 GSN TCIRG1 GSAP H1-2 ENPP2 CEBPB GAL CCL13 MAP1LC3A RBM47 GRN LOXL1 MYO1G PLPP1 H4C11 CCR5 CST3 ANKH RUFY4 FAM20C SAMHD1 CTSC LMOD1 EGR2 MDFIC GNG4 KPNA2 TNFAIP3 LSP1 TSPAN3 EFNB2 FCRL2 HCK CDH23 IGFBP4 TINAGL1 PTPRS RELL1 CXCL2 LPCAT2 ATP6V1C2 SQSTM1 HSD17B4 FPR3 NEK6 PDPN SUCNR1 SH3TC1 RNF144B ITGA6 DENND2B MATK SNX22 VWA1 TENT5C SPI1 NFIB P2RY13 IL18 DYSF DMXL2 RENBP ZNF366 LTB NCF2 SPHK1 PLXDC1 OASL CTSZ CXCR6 COL18A1 A4GALT IFI44L ADAMDEC1 NR5A2 SPAG5 EMILIN1 MT1H RNASE1 ALOX5 ACTA2 MLPH LAMC1 NR2F1 PHGDH CRIP2 MZB1 CTLA4 GIMAP5 CYFIP1 CD209 TC2N PHLDB2 SVEP1 GLRX ATP6V1B2 AHNAK2 CD7 TK1 DAAM2 FBLN5 CCL14 SETBP1 AKAP6 TYROBP ITGA5 ASPH H2AC8 POU2AF1 IL7R IL17REL ABCG1 SERPING1 CALHM6 C1orf21 VCL APOL3 ATOX1 GUCY1B1 COL11A1 CCL17 AURKB HYAL2 EDIL3 PSAP FCER2 FBP1 PTAFR IGFBP6 BUB1 COL6A2 FPR1 BMP4 GPR132 MARCKS ACKR3 FOSL2 IL33 ADM H2BC3 CDH1 HMGB2 SVIL CYP1B1 PIM1 HMMR ADCY4 COL5A2 C5AR1 ARHGEF10L TSPAN15 SAT1 MX1 NR4A1 IGFL2 LAMB1 KANK3 SEMA3C SRC GAA IL31RA MFGE8 KLHL6 SPP1 CPXM2 GIMAP8 TNFRSF11A NRP2 FPR2 CCL5 ELN COL6A1 ATP6V0D2 NDRG2 VIM ITGB3 ATP6AP1 NR1H3 FSTL1 GPR171 LRRC25 BANK1 EPHX1 PARVG NIBAN2 THY1 PEAR1 FAM237B ZBTB16 CD24 IKZF3 SNX10 CXCL10 FNDC1 GPR157 CCSER1 OLFML3 RHOF HOXD4 CR1L UACA FLT1 DHCR24 NYAP2 LIF MKI67 PAX5 NR4A2 ICAM1 EPB41L2 ITGB5 ADGRL2 LTBR GPAT3 CD79B CD33 SGK1 LIPA LILRB2 OSMR C7 LGALS9 SAMD4A TMEM140 LAIR1 SLC22A3 FCGR3A CCND2 CLEC4E COL5A1 CCL4L2 IGSF6 SLC39A8 TCL1A SLC1A3 IFI44 GIMAP4 GIMAP1 LGALS3BP APOL1 VWA5A EXOC3L4 ENC1 ADAP2 COLEC12 PLEKHG1 PHLDA1 BARX1 RIPOR3 C3 DEPP1 DOCK5 APOBR TSKU RAMP3 LST1 LDLR MMRN1 RRAD CCN1 PLA1A NR2F2 MMP14 DNM1 PDE3B AIF1 DRAM1 FAM107B PLEK NABP1 IL4I1 LAMA4 APOD CTSH STRIP2 LRRC10B NFATC1 CSPG4 PLXNA4 ENTPD1 PDGFB ERRFI1 MERTK TNFSF10 ALOX5AP STOM RAB13 SCD RASD1 ESYT3 ICAM2 AKAP12 SLC12A7 UNC93B1 PDK4 NDC80 NDRG4 VCAM1 TUBB CD84 OAF SLAMF6 SCARF1 PECAM1 MSR1 TSPAN13 FNIP2 CORO1C TSPAN10 LILRA5 CD300LF CEMIP2 PRKAR2B IFI30 PHETA1 PLXNA2 PTPN12 S1PR1 CRIM1 GZMA CTSK CD36 ACTN2 GLI3 ANKRD18A PLD3 FOLR2 BAALC ABCA1 TNFAIP2 CPNE7 CD4 FILIP1L CYBA ACP5 MET MYO1B BLK DCHS1 FGL2 TNFSF13 DPT NUPR1 MAP4K4 SYNGR2 SIGLEC1 SELENOM RNF144A MEIS1 CTSD SEMA6B TNFRSF6B EPHB4 CD14 TNS2 HVCN1 CREG1 RTN1 SLCO2B1 CEBPA NFKBIA GM2A NPC1 CLEC4M TMEM63C DPYSL3 CDH13 CLEC14A ABCC3 BIRC3 PTGDS HSPB7 SEMA3F APP PDGFA SCPEP1 KIF14 DOK2 SLC9B2 GJA1 MMP12 SDC1 CYP26A1 DDIT4 SMAD3 RCN3 PIM2 PALLD ANGPTL2 SLC16A10 KLRK1 C1QC KCNJ2 CFH GADD45G NPDC1 CDKN1A ANPEP TIMD4 TFEC MYLK NUAK1 CIITA MMP9 UPP1 CD9 ADAMTS1 INHBA SLC40A1 PDGFRB VAT1 OSCAR ITM2C ABI3BP PLXND1 SIGLEC15 CNOT12 GNS LIMA1 CCL21 BCL11A SYT7 SH3PXD2B RBMS3 TGM2 FXYD6 FAT1 SULF2 NRIP3 ZC3H12D EGR3 SHTN1 HCLS1 DOCK6 BTG1 HBB TSHZ2 AGAP1 ST14 ITGAV MPEG1 ENG COL12A1 SCO2 BACE2 CD38 LMNA TIMP1 ALS2CL BRI3 PRRX1 CD5

Column: 41467_2024_52826_MOESM4_ESM.xlsx-S5-Unnamed_1
Genes (11): CLSPN CDCA5 GINS2 MCM4 MCM6 USP1 TMEM106C HELLS ZWINT E2F1 TYMS

Column: 41467_2024_52826_MOESM4_ESM.xlsx-S5-Unnamed_2
Genes (8): NAA38 COX8A ANAPC11 LSM4 HSPE1 HSPD1 NME1 TYMS

Column: 41467_2024_52826_MOESM4_ESM.xlsx-S5-Unnamed_4
Genes (8): JUN BTG2 ID3 TOB1 HSPA6 DDIT4 RHOB HERPUD1

Column: 41467_2024_52826_MOESM4_ESM.xlsx-S5-Unnamed_5
Genes (6): SLC3A2 LGALS3 SLC2A1 DDIT4 ENO1 SLC16A3

Column: 41467_2024_52826_MOESM4_ESM.xlsx-S5-Unnamed_6
Genes (7): MTHFD2 SLC3A2 WARS1 DDIT4 XBP1 SQSTM1 HERPUD1

Column: 41467_2024_52826_MOESM4_ESM.xlsx-S5-Unnamed_8
Genes (12): HERPUD1 MANF PDIA6 SLC3A2 PPIB CALR SRPRB DNAJB11 HYOU1 HSP90B1 MYDGF SRPRA

Column: 41467_2024_52826_MOESM4_ESM.xlsx-S5-Unnamed_9
Genes (11): EPCAM SLC3A2 HSP90B1 PDIA6 CTSL MAGED2 GGH HEXB PPIB APLP2 PIGT

Column: 41467_2024_52826_MOESM4_ESM.xlsx-S5-Unnamed_10
Genes (7): LTA4H AHCY NME1 ABHD14B HSD17B11 SRM SLC27A5

Column: 41467_2024_52826_MOESM4_ESM.xlsx-S5-Unnamed_11
Genes (10): COL1A2 COL1A1 PRSS23 ID3 COL6A3 FN1 LGALS1 SPARC TPM2 COL3A1

Column: 41467_2024_52826_MOESM4_ESM.xlsx-S5-Unnamed_12
Genes (5): IGFBP6 ITGB1 LGALS1 FN1 PRSS23

Column: 41467_2024_52826_MOESM4_ESM.xlsx-S5-Unnamed_13
Genes (13): LGALS1 LGALS3 ANXA2 PLP2 TMSB4X CRIP1 S100A6 SH3BGRL3 S100A4 EZR S100A11 HSPB1 RHOC

Column: 41467_2024_52826_MOESM4_ESM.xlsx-S5-Unnamed_14
Genes (5): SPARC FTH1 DST CD74 GLUL

Column: 41467_2024_52826_MOESM4_ESM.xlsx-S5-Unnamed_16
Genes (5): BST2 IFI6 SOD2 CD74 WARS1

Column: 41467_2024_52826_MOESM4_ESM.xlsx-S5-Unnamed_19
Genes (13): NME1 DDX21 HSPD1 LDHB C1QBP HSPE1 DCTPP1 EBNA1BP2 ODC1 NHP2 TOMM40 ENO1 SRM

Column: 41467_2024_52826_MOESM4_ESM.xlsx-S5-Unnamed_20
Genes (7): NHP2 NDUFC1 ROMO1 NME1 LGALS1 PFDN2 TIMM8B

Column: 41467_2024_52826_MOESM4_ESM.xlsx-S5-Unnamed_24
Genes (5): APOE ID3 CST3 CD9 SPARC

Column: 41467_2024_52826_MOESM4_ESM.xlsx-S5-Unnamed_32
Genes (6): S100A6 REXO2 HBA2 TMEM14C EPCAM APOE

Column: 41467_2024_52826_MOESM4_ESM.xlsx-S5-Unnamed_33
Genes (7): CD9 LGALS1 PKM PIM1 CCND3 TMSB4X TPM4

Column: 41467_2024_52826_MOESM4_ESM.xlsx-S5-Unnamed_34
Genes (8): ANKRD28 CD74 SRGN GLIPR1 LYZ CST7 SERPINB1 BST2

Column: 41467_2024_52826_MOESM4_ESM.xlsx-S5-Unnamed_35
Genes (5): IRF4 ITGB7 CD63 HERPUD1 TNFRSF17

Column: 41467_2024_52826_MOESM4_ESM.xlsx-S5-Unnamed_37
Genes (5): DDIT4 LGALS1 GLUL S100A6 PLP2

Column: 41467_2024_52826_MOESM4_ESM.xlsx-S5-Unnamed_41
Genes (19): MCM5 E2F1 TK1 MCM3 MCM2 MCM6 SLBP CDC45 PCNA FEN1 UHRF1 CDC6 MYBL2 GMNN GINS2 MCM4 MCM7 CENPU CHAF1A

Column: 41467_2024_52826_MOESM4_ESM.xlsx-S5-Unnamed_42
Genes (17): LSM4 HSPD1 SNRPD1 YBX1 COX8A ERH SLIRP STMN1 NAA38 HSPE1 SNRPB MCM7 NME1 SUMO2 TK1 PCNA SNRPG

Column: 41467_2024_52826_MOESM4_ESM.xlsx-S5-Unnamed_43
Genes (5): NOP14 BAZ1B MT-ND6 SPAG9 MSH6

Column: 41467_2024_52826_MOESM4_ESM.xlsx-S5-Unnamed_44
Genes (14): TOB1 EGR2 DNAJA1 IER3 RHOB IER2 NR4A1 JUNB EGR1 JUN CDKN1A ID2 HSPH1 NFKBIA

Column: 41467_2024_52826_MOESM4_ESM.xlsx-S5-Unnamed_45
Genes (13): SLC16A3 HK2 LGALS3 FAM162A PFKP ENO2 MT2A S100A10 SLC3A2 SLC2A1 ENO1 VIM ERO1A

Column: 41467_2024_52826_MOESM4_ESM.xlsx-S5-Unnamed_47
Genes (18): PCMT1 EIF4A1 ECH1 PSMC4 PSMB1 PRMT1 IMPDH2 CDC123 DPM1 XRCC6 POLR2G SLC3A2 PSMA4 ILF2 NDUFS2 PRDX1 PRDX2 EIF4A3

Column: 41467_2024_52826_MOESM4_ESM.xlsx-S5-Unnamed_49
Genes (6): PIGT CTSL PRDX4 HSP90B1 SLC3A2 CLU

Column: 41467_2024_52826_MOESM4_ESM.xlsx-S5-Unnamed_50
Genes (11): NME1 IMPDH2 EIF3D ZNF581 MYC FBL EIF3M AHCY SRM CCDC85B NOB1

Column: 41467_2024_52826_MOESM4_ESM.xlsx-S5-Unnamed_51
Genes (5): IGFBP4 TSC22D3 TPM2 VIM LGALS1

Column: 41467_2024_52826_MOESM4_ESM.xlsx-S5-Unnamed_52
Genes (7): LGALS1 MT2A EMP3 IGFBP6 VIM SERPINE1 CDKN1A

Column: 41467_2024_52826_MOESM4_ESM.xlsx-S5-Unnamed_53
Genes (19): CLIC1 EZR CRIP1 LGALS3 S100A4 ANXA2 PLP2 S100A10 EMP3 LMNA TMSB4X S100A11 LGALS1 STMN1 HSPB1 SH3BGRL3 MYADM VIM S100A6

Column: 41467_2024_52826_MOESM4_ESM.xlsx-S5-Unnamed_55
Genes (6): CD44 EGR1 VIM ANXA2 LMNA NRP2

Column: 41467_2024_52826_MOESM4_ESM.xlsx-S5-Unnamed_57
Genes (5): CLU CD9 S100A10 MT2A LGALS1

Column: 41467_2024_52826_MOESM4_ESM.xlsx-S5-Unnamed_59
Genes (33): RUVBL1 PNO1 NOLC1 LDHB GNL3 NOP56 TOMM40 NME1 HSPE1 GPATCH4 TIMM13 CCT2 DKC1 PA2G4 PPA1 DDX21 MRTO4 NHP2 ENO1 SLIRP EBNA1BP2 ODC1 NUCLEOLIN CMSS1 PRMT1 FABP5 C1QBP NOP16 SNRPD1 DCTPP1 SRM HSPD1 MYC

Column: 41467_2024_52826_MOESM4_ESM.xlsx-S5-Unnamed_60
Genes (20): UQCR10 PFDN2 NOP10 NDUFS5 TIMM8B LGALS1 NHP2 SNRPG NME1 NDUFAB1 ROMO1 NEDD8 NDUFS6 APRT NDUFA1 UBL5 H3-3A SLIRP COX6B1 SNRPD2

Column: 41467_2024_52826_MOESM4_ESM.xlsx-S5-Unnamed_61
Genes (11): MYC PIM3 PHLDA1 ARL5B CDKN1A DDX21 NCOA7 KDM6B IER3 GEM MYADM

Column: 41467_2024_52826_MOESM4_ESM.xlsx-S5-Unnamed_64
Genes (5): VIM CD9 ITM2C CLU MT2A

Column: 41467_2024_52826_MOESM4_ESM.xlsx-S5-Unnamed_69
Genes (5): FABP5 HOPX DHCR24 FASN SCD

Column: 41467_2024_52826_MOESM4_ESM.xlsx-S5-Unnamed_71
Genes (9): S100A6 LMNA MYC CAST ANK1 PRDX2 MPC2 TFRC CASP3

Column: 41467_2024_52826_MOESM4_ESM.xlsx-S5-Unnamed_72
Genes (8): CLU VASP CD9 DAD1 LGALS1 TMSB4X CCND3 PKM

Column: 41467_2024_52826_MOESM4_ESM.xlsx-S5-Unnamed_73
Genes (6): SRGN CST7 CD44 ITM2C HOPX TSC22D3

Column: 41467_2024_52826_MOESM4_ESM.xlsx-S5-Unnamed_75
Genes (5): CD82 SOX4 CASP3 MPP1 HPGDS

Column: 41467_2024_52826_MOESM4_ESM.xlsx-S5-Unnamed_77
Genes (8): LGALS1 IER2 TSC22D3 SOX4 EMP3 MT2A S100A6 PLP2

Column: 41467_2024_52826_MOESM4_ESM.xlsx-S5-Unnamed_78
Genes (6): SLC16A3 FLNB S100A4 LDLR SLC2A1 CD55

Column: 41467_2024_52826_MOESM4_ESM.xlsx-S5-Unnamed_80
Genes (32): BIRC5 CCNB2 CDCA3 HMMR NUF2 ARL6IP1 CKS2 KIF20B SMC4 ECT2 KPNA2 TPX2 CCNA2 GTSE1 AURKB ASPM NUSAP1 CENPE TOP2A CDC20 TACC3 KIF23 CDK1 CDCA8 H4C3 HMGB2 MKI67 PLK1 DLGAP5 UBE2C CKAP2 TUBA1B

Column: 41467_2024_52826_MOESM4_ESM.xlsx-S5-Unnamed_81
Genes (21): CENPM H4C3 CLSPN CDC6 MCM2 RRM2 RRM1 TK1 MCM4 SLBP MYBL2 MCM5 CDK1 HMGB2 ATAD2 MCM6 GINS2 DUT UHRF1 PKMYT1 FEN1

Column: 41467_2024_52826_MOESM4_ESM.xlsx-S5-Unnamed_82
Genes (17): HMGA1 MIF ANP32B SNRPB COX8A YBX1 TK1 DUT H2AZ1 HSPE1 HSPD1 H4C3 HNRNPA2B1 TUBA1B HMGB2 SNRPD1 TUBB

Column: 41467_2024_52826_MOESM4_ESM.xlsx-S5-Unnamed_83
Genes (6): SYNE2 H1-4 SMC1A H1-5 ATAD2 H1-2

Column: 41467_2024_52826_MOESM4_ESM.xlsx-S5-Unnamed_86
Genes (5): ATF4 MTHFD2 PSAT1 BTG1 PHGDH

Column: 41467_2024_52826_MOESM4_ESM.xlsx-S5-Unnamed_87
Genes (8): PRDX1 TUBB4B ANXA1 PSMD13 EIF4A1 DDX39A PRDX2 EIF4A3

Column: 41467_2024_52826_MOESM4_ESM.xlsx-S5-Unnamed_88
Genes (11): ISG20 SEC61G RRBP1 MYDGF CRELD2 MANF CALR SLC35B1 DNAJB11 LMAN1 ATF4

Column: 41467_2024_52826_MOESM4_ESM.xlsx-S5-Unnamed_90
Genes (5): EIF3M EIF2A FBL PPP1R14B RGS10

Column: 41467_2024_52826_MOESM4_ESM.xlsx-S5-Unnamed_93
Genes (8): MYADM TAGLN2 IL32 FLNA VIM RAB11FIP1 EMP3 ANXA1

Column: 41467_2024_52826_MOESM4_ESM.xlsx-S5-Unnamed_95
Genes (7): VMP1 LYST HIVEP3 VIM ANXA1 ZYX SLC4A7

Column: 41467_2024_52826_MOESM4_ESM.xlsx-S5-Unnamed_96
Genes (14): PSMB8 B2M GBP1 PARP9 IFITM1 GBP2 MX1 CXCL10 LAP3 PSMB9 TAP1 UBE2L6 IFI44 ISG20

Column: 41467_2024_52826_MOESM4_ESM.xlsx-S5-Unnamed_99
Genes (11): PPA1 ENO1 DDX21 SNRPD1 NOP16 HSPE1 TIMM13 RUVBL1 NHP2 PA2G4 HSPD1

Column: 41467_2024_52826_MOESM4_ESM.xlsx-S5-Unnamed_100
Genes (5): COX17 UQCR10 SEC61G NHP2 NDUFS6

Column: 41467_2024_52826_MOESM4_ESM.xlsx-S5-Unnamed_101
Genes (5): MIDN MYADM DDX21 ANXA1 ICAM1

Column: 41467_2024_52826_MOESM4_ESM.xlsx-S5-Unnamed_104
Genes (7): BIN1 FAM107B SLAIN1 MBP ANLN ELOVL1 ABCA2

Column: 41467_2024_52826_MOESM4_ESM.xlsx-S5-Unnamed_110
Genes (8): FERMT3 PLEK TPM4 STOM PPIF VASP FLI1 TGFB1

Column: 41467_2024_52826_MOESM4_ESM.xlsx-S5-Unnamed_111
Genes (7): CD52 VAMP5 SERPINB1 ZFP36L2 GLIPR1 SELL NPDC1

Column: 41467_2024_52826_MOESM4_ESM.xlsx-S5-Unnamed_115
Genes (8): KLF2 LDLR SLC2A1 RAB11FIP1 IL32 ISG20 ANXA1 APOL1

Column: 41467_2024_52826_MOESM4_ESM.xlsx-S5-Unnamed_118
Genes (7): SYNE2 ARGLU1 MACF1 ASH1L SMCHD1 ZNF638 ZMYM4

Column: 41467_2024_52826_MOESM4_ESM.xlsx-S5-Unnamed_119
Genes (6): IRF1 ZFP36 SAT1 MCL1 CCNL1 KLF6

Column: 41467_2024_52826_MOESM4_ESM.xlsx-S5-Unnamed_131
Genes (7): GLCCI1 PNRC1 ZMYM2 MXD4 KLF12 DOCK10 BTG1

Column: 41467_2024_52826_MOESM4_ESM.xlsx-S5-Unnamed_137
Genes (6): CD84 PDCD4 TESPA1 PLEK ZMYND8 ATP6V0A2
